Source: Rummagene, which extracts columns of genes from supplementary tables. Genes are given as human symbols even where the study used another organism, and not in the table's order.

Genes (11): HGF, TIMP1, IGFBP3, DKK1, IL6, GOLM1, WFDC2, MMP2, LOC102724197, COMP, IGF1
Column: HEP4-6-679.nxml--Biomarker
Caption: HCC versus controls, with AUC of 79.0% (PIVKA‐II) and 83.4% (AFP) (Fig. 4). The **2**  Top 20 individual biomarkers that showed best performance in the univariate analysis for detection of early stage HCC (panel B)AFP cobas e 601PIVKA‐II cobas e 601GPC3‐NAFP‐L3% Fujifilm Micro Total Analysis System WakoAFP‐L3 cobas e 601HE4IGFBP3HGFMMP2TIMP1Ang2GGT2COMPGP73sAxlCyfra 21‐1DKK1CEAIGF1IL6CA 19‐9

Paper: PMC8948551
